Gene lists read by software from the paper's tables and supplementary files (Rummagene). Names were converted to human gene symbols, whatever the organism studied; row order is not kept.

Genes (10): CD19, CD2, CD22, CD33, CD34, CD4, CD5, CD7, CD8A, MME
Column: 12885_2025_14292_MOESM1_ESM.pdf-15-Unnamed_0

Genes (11): CD19, CD2, CD22, CD33, CD34, CD4, CD5, CD7, CD8A, MME, PTPRC
Column: 12885_2025_14292_MOESM1_ESM.pdf-15-Variable

Genes (9): ANPEP, CD19, CD33, CD34, CD4, CD7, MME, PTPRC, TNFRSF8
Column: 12885_2025_14292_MOESM1_ESM.pdf-18-Variable

Genes (7): CD19, CD22, CD34, CD79A, MME, NCAM1, PTPRC
Column: 12885_2025_14292_MOESM1_ESM.pdf-42-Unnamed_0; 12885_2025_14292_MOESM1_ESM.pdf-42-Unnamed_1

Genes (5): ANPEP, CD33, CD34, FCGR1A, KIT
Column: 12885_2025_14292_MOESM1_ESM.pdf-48-Unnamed_0; 12885_2025_14292_MOESM1_ESM.pdf-48-Unnamed_1

Paper: PMC12085065
